Paper: PMC2773417
Gene lists read by software from the paper's tables and supplementary files (Rummagene). Names were converted to human gene symbols, whatever the organism studied; row order is not kept.

Column: ijbsv05p0679.nxml--Target_genes
Caption: muscle were compared at 0, 3, 6 and 18 weeks of age using the **2**  Identification of proteome changes in Thai indigenous chicken pectoralis muscleProtein identificationPGAM1APOA1TPI1HSP25FABP3
Genes (5): PGAM1, APOA1, GAPDH, TPI1, FABP3
